Paper: PMC5323170
Gene lists read by software from the paper's tables and supplementary files (Rummagene). Names were converted to human gene symbols, whatever the organism studied; row order is not kept.

Column: oncotarget-07-65485-s004.xlsx-Sheet1-Gene_name
Caption: we identified 29 somatic SNVs/indels and 37 somatic CNVs per tumor (Figure 1 and **Supplementary Table S3**)
Genes (46): ABL1, AKT2, AXIN1, CALN1, CDKN2A, CDKN2B, CREBBP, CTCF, DLGAP1, DNM2, EHMT1, EIF3B, ETV6, FANCD2, FBXW7, GNB1, JAG2, JAK1, JAK3, KDM6A, KMT2C, KRAS, LEF1, MED12, MED13, MET, MLH1, MLLT3, MTAP, NF1, NOTCH1, NRAS, NSD2, PAX5, PHF6, PNPT1, PTEN, PTPN2, PTPRD, RUNX1T1, SINHCAF, TAL1, TP53, U2AF1, USP9X, WT1

Column: oncotarget-07-65485-s002.xlsx-Sheet1-Unnamed_0
Caption: used to classify patients according to T-cell maturation status (Table 1, Supplementary Figure S1, **Supplementary Table S1**)
Genes (9): ANPEP, CD2, CD33, CD34, CD4, CD5, CD7, CD8A, MME

Column: oncotarget-07-65485-s003.xlsx-Sheet1-Gene_name
Caption: patients according to T-cell maturation status (Table 1, Supplementary Figure S1, Supplementary Table S1, **S2**)
Genes (47): BCL2, BMI1, CCNA2, CCNB2, CD1A, CD4, CD44, CD5, CD8A, CDKN2A, FLT3, GATA2, GFRA4, GMNN, H2AX, HOXA1, HOXA10, HOXA11, HOXA13, HOXA2, HOXA4, HOXA5, HOXA6, HOXA7, HOXA9, ID2, IGFBP2, LCK, LMO2, LYL1, LYN, MEIS1, MKI67, MME, MYB, NKX3-1, NOTCH2, NOTCH3, PIM1, PTCRA, RAG1, SIX6, STAT5A, TAL1, TGFB1, TLX3, TOP2A
